Paper: PMC12063335
Gene lists read by software from the paper's tables and supplementary files (Rummagene). Names were converted to human gene symbols, whatever the organism studied; row order is not kept.

Column: 12943_2025_2343_MOESM1_ESM.pdf-1-GENE_SYMBOL
Genes (66): PDGFRB, TIMP3, SLC6A8, SFRP4, OXTR, TGFB1, LOX, EFEMP2, BMP1, TNFRSF12A, PDLIM4, SCG2, GJA1, SGCD, NID2, COL11A1, INHBA, SFRP1, LOXL1, IGFBP4, LOXL2, GEM, TPM2, ENO2, TGM2, ECM2, CCN2, LAMA2, FSTL3, CD59, PLOD1, CDH2, ITGA5, SERPINE1, HTRA1, COL1A2, COL12A1, POSTN, FOXC2, PTHLH, SPOCK1, TNC, PLAUR, SLIT2, COL5A2, COL4A2, COL5A3, COL8A2, COL5A1, THBS1, SLIT3, COL4A1, BGN, FBN2, COMP, LAMA3, FLNA, CAP2, DKK1, GAS1, AREG, MYL9, MGP, TAGLN, COL6A2, COL6A3

Column: 12943_2025_2343_MOESM1_ESM.pdf-2-COL7A1
Genes (64): CTHRC1, CDH6, LRP1, CAPG, CDH11, COL3A1, ELN, THY1, PCOLCE, TIMP1, PVR, PRRX1, PLOD2, ABI3BP, FGF2, SDC4, FBN1, DAB2, FBLN1, DPYSL3, CALD1, CCN1, FAP, ACTA2, MMP14, MMP2, APLP1, SGCG, MFAP5, ITGB5, PCOLCE2, WNT5A, MXRA5, RGS4, IL32, ITGB3, FBLN5, VIM, IGFBP3, LAMC2, COL1A1, SPP1, ITGB1, VEGFC, GPC1, THBS2, SPARC, EMP3, MATN3, NOTCH2, LAMC1, COLGALT1, SERPINH1, DST, COL16A1, ECM1, FSTL1, FN1, LGALS1, P3H1, EDIL3, ADAM12, PLOD3, MYLK

Column: 12943_2025_2343_MOESM1_ESM.pdf-4-GENE_SYMBOL
Genes (66): COL4A1, LOX, POSTN, TPM2, SLC6A8, SPOCK1, COL4A2, LAMC2, FAP, PLOD1, PRRX1, PLOD2, FSTL3, MMP3, LOXL2, ITGB3, MFAP5, COL16A1, ADAM12, IGFBP4, BGN, CCN1, COL5A1, GAS1, SERPINE1, ECM2, PDLIM4, OXTR, COL11A1, CXCL8, IL6, QSOX1, NT5E, TGM2, PLAUR, PTHLH, SFRP1, LAMA1, ENO2, ITGA5, TNFRSF12A, CCN2, SERPINH1, NOTCH2, CDH2, COMP, PMEPA1, PLOD3, TGFB1, FOXC2, PTX3, NTM, LRP1, COL12A1, CTHRC1, GPC1, P3H1, SCG2, NID2, TIMP1, FN1, INHBA, ITGB5, SFRP4, AREG, SPP1

Column: 12943_2025_2343_MOESM1_ESM.pdf-5-ECM1
Genes (33): LAMC1, PCOLCE, MMP2, PRSS2, DPYSL3, VEGFA, COL5A2, SDC4, MGP, DST, COLGALT1, GADD45B, TIMP3, LAMA3, CD59, MMP14, CDH11, MYL9, THBS2, CAP2, VEGFC, COL8A2, PDGFRB, COL7A1, HTRA1, SLIT3, COL5A3, IGFBP3, FLNA, CAPG, TGFBI, EFEMP2, VCAN
